Source: Rummagene, which extracts columns of genes from supplementary tables. Genes are given as human symbols even where the study used another organism, and not in the table's order.

Genes (1918): A4GALT, AACS, AADAT, AAMP, AARS1, ABAT, ABCA1, ABCC10, ABHD8, ABL1, ABRAXAS2, ACACA, ACAD10, ACAD8, ACADVL, ACAP1, ACBD4, ACIN1, ACO1, ACOT1, ACOT2, ACOT7, ACOT8, ACOXL, ACSS3, ACTB, ACTN1, ACTN4, ACTR5, ACVR1B, ADAM15, ADAM22, ADAM9, ADAMTS16, ADAMTS8, ADAP1, ADAT1, ADAT3, ADCY1, ADCY5, ADCY6, ADCY9, ADH5, ADNP, ADORA2B, ADSS1, AFP, AGMAT, AHCYL1, AHDC1, AJUBA, AK4, AKAP12, AKAP5, AKAP7, AKAP8, AKIRIN1, AKT1, AKT3, ALAS1, ALDH16A1, ALG2, ALG3, ALKBH3, ALMS1, AMACR, AMMECR1L, AMN1, ANAPC15, ANKFY1, ANKRD10, ANKRD36, ANKRD39, ANKRD54, ANKRD9, ANKS6, ANO8, ANP32A, AP1G1, AP1S1, AP2S1, APBA2, APLP1, APLP2, AQR, ARAP3, ARB2A, ARF1, ARF4, ARFRP1, ARHGAP18, ARHGAP22, ARHGAP35, ARHGAP39, ARHGAP42, ARHGEF40, ARID1A, ARID3B, ARL3, ARL4C, ARL8B, ARMC1, ARMC7, ARMH4, ARPC2, ARPC5L, ARSB, ASAP1, ASAP3, ASB6, ASB8, ASPSCR1, ASS1, ASXL1, ATAD1, ATAD2B, ATE1, ATOX1, ATP1A2, ATP2B1, ATP5F1D, ATP5MC1, ATP5PD, ATP6V0B, ATP6V1B2, ATP6V1F, ATP6V1G1, ATP8B2, ATP9B, ATRIP, ATXN1L, ATXN2L, ATXN7, ATXN7L3, AUNIP, AURKB, AXIN1, AXIN2, B3GALT1, B3GNT7, B3GNT9, B4GALNT3, B4GALT2, BABAM1, BAD, BAG3, BAG5, BBC3, BBS12, BBS5, BCAR1, BCAS4, BCAT2, BCL11A, BCL2L11, BCL2L2, BCL2L2-PABPN1, BCL9L, BCR, BDH1, BDNF, BEND7, BID, BIK, BIN1, BLOC1S1, BLVRB, BMF, BMP7, BNIP3L, BOD1, BPHL, BRAP, BRAT1, BRD4, BRMS1, BSCL2, BSDC1, BTAF1, BTBD2, BTBD3, C12orf60, C13orf42, C14orf119, C14orf93, C19orf47, C19orf53, C1orf216, C1orf226, C1orf35, C20orf96, C2CD4C, C3orf18, C6orf132, C6orf89, C8orf82, CABLES2, CACNA2D2, CACNB3, CACNG7, CADPS, CALHM6, CALN1, CALU, CAMK2N2, CAMKK2, CAMSAP3, CANX, CARD10, CARD8, CARHSP1, CASP3, CASP8AP2, CASP9, CBR1, CBR4, CBX3, CBX5, CC2D1A, CC2D2A, CCDC106, CCDC112, CCDC127, CCDC136, CCDC14, CCDC169, CCDC177, CCDC18, CCDC24, CCDC28A, CCDC28B, CCDC32, CCDC50, CCDC51, CCDC59, CCDC71, CCDC74B, CCDC77, CCM2L, CCND2, CCNG2, CCNI, CCNJL, CCNL1, CCPG1, CCT7, CCZ1, CD200, CD2AP, CD2BP2, CD52, CD59, CD63, CD9, CDC34, CDC42BPA, CDC42EP1, CDC50A, CDC50B, CDH1, CDH24, CDK14, CDK18, CDK2, CDK5RAP3, CDKAL1, CDKN1C, CDR2, CDR2L, CDS1, CEBPB, CEBPZ, CECR2, CELSR1, CENPL, CENPM, CENPV, CEP135, CEP15, CEP170B, CEP19, CEP55, CEP70, CERCAM, CERS6, CFDP1, CGAS, CGNL1, CGRRF1, CHAF1A, CHD4, CHD6, CHD7, CHD8, CHEK1, CHLSN, CHPF, CHRM3, CHST14, CHST6, CHST8, CIC, CILK1, CIRBP, CKB, CKS1B, CKS2, CLASP1, CLCN2, CLCN7, CLDN10, CLDN12, CLDN6, CLIC4, CLK3, CLK4, CLP1, CLSPN, CLUH, CMTR1, CNIH2, CNOT10, CNOT4, COA4, COA8, COBL, COG2, COG4, COIL, COL14A1, COL16A1, COL18A1, COL23A1, COL26A1, COL5A1, COL5A2, COMMD4, COMMD9, COMTD1, COPA, COPZ1, CORO1B, COX19, COX20, COX7A2, COX7C, COX8A, COXFA4, CPD, CPS1, CPT1A, CPT2, CRABP2, CRACD, CRADD, CRAT, CRB2, CREB3, CREG1, CRIPTO, CRY2, CRYZL1, CSAD, CSKMT, CSNK1E, CSNK1G2, CSTF3, CTBP2, CTDSP1, CTNND1, CTSA, CTSC, CTU2, CUEDC2, CWC22, CXCL12, CXCL3, CXCL5, CXXC5, CYB561D2, CYB5A, CYB5D1, CYB5R3, CYBA, CYCS, CYTH2, CZIB, DAB2IP, DAGLA, DARS2, DBF4, DBN1, DCLK1, DCTN1, DCTN4, DCTPP1, DDA1, DDIT3, DDIT4, DDOST, DDT, DDTL, DDX19A, DDX19B, DDX23, DEAF1, DECR2, DEDD2, DELE1, DENND6A, DERL3, DGUOK, DHDDS, DHRS3, DHX15, DHX8, DIAPH3, DLG4, DLGAP1, DLGAP3, DMKN, DMXL1, DNAAF2, DNAAF4, DNAJB12, DNAJB6, DNAJC16, DNAJC25, DNAJC5, DNAL1, DNM1L, DNMT3A, DNTTIP2, DOCK5, DOLK, DOP1B, DPCD, DPM1, DPM2, DPM3, DPPA2, DPPA3, DPPA4, DRG1, DSE, DSTYK, DTNA, DUS1L, DUSP14, DUSP6, DVL2, DYDC2, E2F2, E2F3, E2F4, ECE2, ECPAS, ECRG4, EDEM1, EDF1, EDNRB, EEF1B2, EEF1D, EEF1G, EEIG1, EFNA2, EFR3A, EFS, EGLN1, EI24, EIF2AK4, EIF3E, EIF3I, EIF3L, EIF4B, EIF4E, EIF4G1, EIF5A, ELAVL2, ELF1, ELF2, ELK4, ELMO3, ELMOD3, ELOVL4, ELOVL7, EML2, EMP3, ENDOV, ENSA, ENY2, EP300, EPB41L1, EPHA2, EPHB4, EPN1, EPS15, EPS8L2, ERBB2, ERCC3, ERF, ERG28, ERGIC2, ERI3, ESPL1, ESRRA, ETAA1, ETF1, ETFA, ETFB, ETNK2, ETV1, ETV4, ETV5, EXOC1, EXOC7, EXOC8, EXOSC2, EXOSC6, EXT1, EZH1, EZR, F11R, FABP6, FADS1, FADS2, FADS3, FAF2, FAHD2B, FAIM, FAM114A1, FAM124A, FAM131A, FAM168A, FAM171B, FAM174B, FAM174C, FAM193A, FAM193B, FAM53B, FANCE, FAR2, FARP2, FASN, FAT1, FAT3, FBLIM1, FBN2, FBP1, FBRS, FBXL15, FBXL18, FBXL5, FBXL7, FBXO17, FBXO27, FBXO41, FBXO45, FBXO9, FBXW5, FCHSD1, FEN1, FES, FEZ1, FEZF1, FGD4, FGF2, FGFBP3, FGFR2, FGFR3, FGFRL1, FHOD1, FIGN, FIGNL1, FIGNL2, FIS1, FIZ1, FKBP11, FKBP1B, FKRP, FLAD1, FLNB, FLNC, FLT1, FLT4, FLVCR2, FNDC8, FOXD3, FOXH1, FOXI3, FOXJ1, FOXO1, FOXO3, FREM2, FSAF1, FSCN1, FSD1, FUBP3, FURIN, FUT1, FUT2, FUT4, FXYD6, FZD2, FZD7, G3BP1, GAL, GAL3ST1, GALNT10, GALNT12, GAN, GAPDHS, GAPVD1, GATAD2A, GATD1, GBA2, GCAT, GCLM, GDF11, GDF15, GDF3, GFUS, GINS2, GINS3, GJC3, GLB1L2, GLB1L3, GLDC, GLI1, GLS, GMEB1, GMEB2, GMFB, GNA12, GNA14, GNAL, GNAZ, GNG10, GNG3, GNPAT, GNPDA1, GNPTAB, GNPTG, GOLGA1, GOLPH3L, GOLT1A, GORAB, GOSR1, GPATCH11, GPATCH2L, GPC6, GPLD1, GPR137, GPR153, GPR176, GPR27, GPRIN1, GPS2, GRB7, GRID2, GRIP1, GRK6, GRM4, GRSF1, GRWD1, GSDME, GSE1, GSK3A, GSTA4, GSTO1, GSTO2, GSTT1, GSTZ1, GTF2A1, GTF2B, GTF2E1, GTPBP3, GUCA1A, GULP1, GYG1, H1-0, H3-3A, H4C16, HAUS3, HAUS4, HAX1, HCFC1R1, HCN4, HDAC1, HDDC3, HEATR5B, HEMK1, HES1, HES3, HESX1, HEXIM2, HEY2, HID1, HIPK3, HIVEP1, HK1, HLCS, HLTF, HMGN2, HMOX1, HNRNPA1, HNRNPA1L2, HNRNPA2B1, HNRNPAB, HNRNPC, HNRNPF, HNRNPH1, HNRNPU, HOMEZ, HPS1, HROB, HS3ST2, HS3ST5, HSD17B4, HSPA2, HSPA9, HSPB8, HTATIP2, HTR1D, HTR3A, HTR7, IBTK, ICMT, ID3, IDO1, IER2, IER5, IFFO1, IFI6, IFNLR1, IFRD1, IFT56, IGDCC3, IGF2BP1, IGFBP6, IGFLR1, IGLON5, IGSF21, IGSF8, IL17RA, IL17RD, IL34, IMP3, IMP4, INF2, ING4, INHBE, INO80B, INO80D, INPP5A, INPP5F, INPP5J, INPPL1, IPO4, IPO5, IQCC, IQCE, IQGAP2, IRF1, IRF2, IRS1, IRX2, ISG20L2, ISYNA1, ITGA1, ITGA2, ITGA7, ITLN2, ITSN1, ITSN2, IWS1, JAK1, JAKMIP2, JAZF1, JMJD1C, JMJD4, JUND, KARS1, KAT8, KCNG1, KCNK1, KCTD1, KCTD11, KCTD15, KCTD2, KCTD6, KDELR1, KDM3B, KDM4C, KDM5A, KHDC1, KIAA0040, KIAA0930, KIAA1671, KIAA2013, KIF1A, KIF20B, KIF26A, KIF2C, KIF3B, KIFC2, KIRREL2, KLC1, KLF12, KLF16, KLF7, KLHDC10, KLHDC8B, KLHL20, KLHL5, KLKB1, KLRG1, KMT2D, KMT2E, KPNB1, KREMEN2, KRTCAP2, L1TD1, L3MBTL2, LAMA5, LAMTOR1, LARP1, LARP1B, LCK, LDB2, LDLR, LETM1, LFNG, LIG3, LIME1, LIMK2, LIN7A, LIN9, LMBR1L, LMNB1, LMO3, LMO7, LMTK3, LOC728743, LPIN2, LRFN4, LRIG1, LRP10, LRP8, LRR1, LRRC14, LRRC17, LRRC2, LRRC8A, LRRC8B, LRTOMT, LSM4, LTBP1, LTBP4, LURAP1, LY6E, LYNX1, LYSMD1, LZTS1, M6PR, MAGOH, MAML1, MAN2A2, MAN2C1, MAP2, MAP2K6, MAP3K12, MAP3K2, MAP4K2, MAPK8IP1, MARCHF5, MARCKS, MARCKSL1, MARK2, MARVELD3, MATCAP1, MBOAT1, MBP, MCAM, MCAT, MCF2L2, MCL1, MCM5, MCOLN1, MDFI, MDN1, MDP1, MED12L, MED18, MED19, MEF2D, MELK, MEPCE, METAP1, METTL16, METTL17, METTL22, METTL25, METTL25B, METTL3, MFN2, MGA, MGAT1, MGAT2, MGAT3, MGAT4B, MGAT5, MICAL3, MIDN, MIEN1, MIER2, MIF, MIIP, MKNK2, MKRN1, MLLT10, MLPH, MMP14, MMP15, MMP16, MMP17, MMP25, MNAT1, MOCS3, MORC2, MPND, MPV17L2, MPZL1, MRAP2, MRAS, MRC2, MRI1, MRPL19, MRPL23, MRPL24, MRPL28, MRPL34, MRPL42, MRPL44, MRPL48, MRPL52, MRPL55, MRPS10, MRPS27, MRPS31, MRPS5, MRS2, MSI2, MSL2, MTF2, MTFP1, MTFR1, MTFR1L, MTHFD1, MTMR12, MTO1, MVD, MXD4, MXI1, MYADM, MYB, MYCBP2, MYCN, MYH14, MYL9, MYLIP, MYLK, MYO1E, MYOZ1, MYOZ3, MYSM1, MZT2B, N4BP2L2, NAA15, NAA38, NAA40, NAB1, NAB2, NACC1, NACC2, NALF1, NAPB, NAT9, NAV1, NAV2, NBEA, NCAPD3, NCOA1, NCOA2, NCOA7, NCSTN, NDRG2, NDST1, NDUFAF7, NDUFB4, NDUFC1, NDUFS1, NDUFS5, NDUFV3, NEDD4L, NES, NEURL4, NFAT5, NFE2L1, NFE2L3, NFKB2, NFKBID, NFRKB, NGDN, NGEF, NGLY1, NHERF1, NHP2, NHSL1, NHSL3, NIPAL3, NKAIN1, NLE1, NLGN4X, NLN, NMB, NME4, NOL11, NOL9, NOP2, NOS1AP, NOTCH1, NPEPPS, NPIPB5, NPR2, NPRL2, NQO2, NR2F6, NR3C1, NR4A1, NR5A2, NRCAM, NRIP3, NRP2, NRSN2, NRXN2, NSMCE4A, NTMT1, NTS, NUAK2, NUCKS1, NUCLEOLIN, NUDCD1, NUDT4, NUMA1, NUP188, NUP205, NYAP1, OAZ2, OBSL1, OCEL1, OLFM1, OPA3, ORMDL2, OSBPL3, OSBPL9, OTUB1, OTUD3, OXA1L, P2RX4, PAAF1, PABIR1, PABPN1, PACSIN2, PAFAH1B3, PAM, PAN3, PANK1, PANK4, PAPLN, PAPOLG, PAPSS2, PAQR4, PAQR7, PARD6B, PARP16, PATZ1, PAXIP1, PAXX, PBXIP1, PCBP2, PCCA, PCCB, PCDH1, PCDH7, PCDHGC3, PCOLCE2, PDCD6, PDE12, PDE6D, PDE7A, PDE9A, PDLIM1, PDLIM7, PDS5B, PDZD8, PEBP1, PEDS1, PEF1, PELO, PEX16, PEX26, PFAS, PFKFB3, PFKFB4, PFKM, PGAP3, PGAP6, PGGT1B, PGPEP1, PHACTR1, PHACTR2, PHAF1, PHC1, PHC2, PHETA1, PHF14, PHF19, PHF21A, PHF3, PHF5A, PHKG2, PHLPP2, PHPT1, PHYH, PHYHD1, PHYKPL, PIF1, PIGB, PIGL, PIGM, PIGP, PIGX, PIH1D1, PIK3R1, PIK3R3, PIM1, PINK1, PIP5K1B, PKMYT1, PKNOX1, PKP4, PLA2G3, PLA2G7, PLAC9, PLAGL2, PLCB3, PLCD3, PLD3, PLEKHB1, PLEKHG4, PLEKHG4B, PLEKHG5, PLEKHH3, PLEKHM2, PLEKHO2, PLK3, PLOD1, PLOD3, PLSCR1, PLXNB1, PMAIP1, PMEL, PMM2, PNKD, PNMA1, PNMA2, PNMT, PNPLA6, POC1A, POC1B, PODXL, POFUT1, POLDIP3, POLE2, POLE4, POLL, POLR2E, POLR2J, POLR2K, POMGNT1, POMT2, PPFIA3, PPIL1, PPIL4, PPM1B, PPM1L, PPM1N, PPP1R12C, PPP1R14B, PPP1R16A, PPP1R16B, PPP1R35, PPP1R9A, PPP2R2A, PPP2R3A, PRADC1, PRC1, PRDM10, PRDM4, PREX1, PRICKLE1, PRKACB, PRKAG1, PRKAR1B, PRKD3, PRKX, PRMT3, PRMT5, PRP4K, PRPF18, PRR13, PRR19, PRR7, PRRC2B, PRSS8, PRX, PRXL2A, PRXL2B, PSEN1, PSENEN, PSMB2, PSMB5, PSMB7, PSMD14, PSMD2, PSMD5, PSMD6, PSMD9, PTCD2, PTEN, PTER, PTGR1, PTMA, PTP4A3, PTPDC1, PTPN18, PTPN9, PTPRN2, PTPRS, PTTG1, PUM1, PWP1, PWWP2A, PXDN, PXN, PYCARD, PYCR3, PYGM, PYGO2, QRSL1, R3HDM2, RAB11FIP3, RAB11FIP5, RAB12, RAB17, RAB1B, RAB2A, RAB2B, RAB38, RAB3A, RAB42, RAB5B, RAB6A, RABEP2, RABL3, RAD50, RAD51D, RAD54L, RALBP1, RANBP17, RANGAP1, RAP1GAP2, RAP2A, RAP2B, RAPGEF1, RAPGEF5, RARG, RASA2, RASA3, RASGEF1A, RASGRP2, RASIP1, RBBP5, RBCK1, RBM22, RBM23, RBM28, RBMS1, RBP1, RBPJ, RBPMS2, RBX1, RC3H1, RCAN3, RCC2, RCCD1, RCE1, RCN1, RCN2, RCOR1, RCOR2, RECQL4, REEP2, REEP3, REPIN1, RESF1, RETREG3, RETSAT, REXO1, REXO2, RFC3, RFFL, RGL4, RGS10, RGS12, RGS2, RHBDD1, RHEBL1, RHOB, RHOBTB2, RHOF, RIMKLB, RIN1, RIPK1, RMND1, RMND5B, RND1, RNF14, RNF144B, RNF145, RNF166, RNF175, RNF185, RNF19A, RNF215, RNF220, RNF26, RNF38, RNF40, RNF44, RNF8, ROR1, RORB, RPAP1, RPL10A, RPL11, RPL13A, RPL22, RPL35, RPL36AL, RPL4, RPLP0, RPN1, RPP25L, RPP30, RPS21, RPS26, RPS29, RPS6KA1, RPS6KB1, RPS6KB2, RPS8, RPTOR, RPUSD2, RREB1, RRP15, RSL24D1, RTEL1, RTKN, RTN2, RTN3, RTN4IP1, RTN4RL2, RUFY1, RUFY3, RWDD1, S100A10, S100A11, SACK1F, SACM1L, SAE1, SALL1, SALL2, SAR1B, SARNP, SATB1, SCAND1, SCAPER, SCGB3A2, SCHIP1, SCNM1, SCPEP1, SCYL1, SDCBP2, SDE2, SDHA, SEC14L2, SEC14L4, SEC24A, SEC24C, SEC24D, SEC61B, SECISBP2, SEL1L, SEL1L3, SEMA3F, SEMA4C, SEMA6B, SEMA6C, SENP1, SEPHS1, SEPTIN3, SERHL2, SERPINB1, SERPINB6, SERPINB9, SERPING1, SERPINH1, SERTAD1, SERTAD3, SETD1B, SETD3, SETD4, SF1, SF3B3, SFR1, SFRP1, SFRP2, SFT2D3, SFXN2, SFXN5, SGSM2, SGTB, SH2B1, SH2B3, SH2D3A, SH3BGRL3, SH3BP2, SH3GL1, SHC1, SHISA5, SHISAL2B, SHKBP1, SIN3A, SIPA1L1, SIPA1L2, SIRAL2, SIRT1, SIVA1, SIX4, SKAP2, SKIDA1, SLAIN1, SLBP, SLC12A9, SLC16A12, SLC16A5, SLC18A2, SLC1A3, SLC1A5, SLC22A17, SLC22A23, SLC25A15, SLC25A40, SLC2A1, SLC2A11, SLC2A4, SLC2A4RG, SLC33A2, SLC35F1, SLC35F6, SLC37A1, SLC38A10, SLC38A12, SLC38A9, SLC43A1, SLC43A2, SLC43A3, SLC45A3, SLC4A5, SLC4A7, SLC61A1, SLC6A6, SLC6A9, SLC7A5, SLC7A7, SLC7A8, SLC8B1, SLMAP, SLU7, SMAD3, SMARCA4, SMARCB1, SMC5, SMG6, SMIM12, SMIM20, SMIM3, SMPD4, SMTN, SMUG1, SMYD2, SMYD5, SNAI3, SNAP47, SNAPC5, SNF8, SNPH, SNRNP40, SNTG2, SNUPN, SNX21, SNX33, SOCS2, SORBS1, SOX11, SOX12, SOX13, SOX21, SP3, SPARC, SPART, SPC24, SPEN, SPINDOC, SPNS1, SPP1, SPR, SPRED1, SPRTN, SPRY1, SPRY2, SPRY4, SPRYD3, SPTBN1, SPTSSB, SQSTM1, SRC, SRCAP, SRD5A3, SREK1, SREK1IP1, SRP14, SRPK2, SRRM1, SRRT, SRSF5, SSBP4, ST14, ST3GAL2, STAMBP, STAP2, STAT6, STC1, STK11, STK11IP, STK17B, STK32C, STMN1, STMN3, STOM, STON2, STPG1, STRA6, STRN4, STT3A, STX10, STX6, SULT1A1, SUOX, SUPT16H, SUPV3L1, SWAP70, SYNDIG1, SYTL1, TAC3, TADA2A, TAF12, TALDO1, TANGO6, TANK, TARBP2, TARS2, TBC1D10A, TBC1D10B, TBC1D20, TBC1D22B, TBC1D9B, TBKBP1, TBL1XR1, TCEA1, TCF7L1, TCF7L2, TDRD3, TEAD3, TECPR2, TEF, TENM3, TENT5B, TERF1, TERF2IP, TET3, TFAP4, TFRC, TGIF1, TGOLN2, THOC6, THOC7, THY1, THYN1, TIAL1, TIAM1, TIGD5, TIMM10, TINAGL1, TIPE1, TJAP1, TLE3, TLN1, TM2D2, TM4SF18, TM9SF1, TM9SF4, TMA7, TMBIM1, TMCC2, TMED5, TMED8, TMEM115, TMEM120B, TMEM121B, TMEM129, TMEM132B, TMEM140, TMEM143, TMEM147, TMEM160, TMEM170A, TMEM18, TMEM184B, TMEM186, TMEM198, TMEM208, TMEM209, TMEM222, TMEM231, TMEM234, TMEM250, TMEM258, TMEM26, TMEM53, TMEM80, TMEM81, TMEM8B, TMEM92, TMTC1, TMUB2, TMX2, TNFRSF12A, TNFRSF25, TNFSF11, TNIP2, TNK1, TNNC2, TNNI3, TNNT1, TNNT2, TNPO3, TNRC6C, TOB2, TOM1, TOR2A, TOX4, TP53I3, TPBG, TPCN1, TPD52L1, TPD52L2, TPGS1, TPM2, TRAF2, TRAF6, TRAM1, TRIB3, TRIM13, TRIM16, TRIM2, TRIM23, TRIM36, TRIM4, TRIM41, TRIM46, TRIM52, TRIM56, TRIM71, TRIM8, TRIO, TRIOBP, TRIP10, TRIP6, TRMT1, TRMT61A, TRNP1, TROAP, TRPM3, TRPM4, TSC22D4, TSHZ3, TSN, TSNARE1, TSNAX, TSPAN14, TSPAN15, TSPAN3, TSPYL1, TSPYL4, TSR1, TSR3, TSTD1, TTBK2, TTC1, TTC19, TTC3, TTC39A, TTC4, TTC9, TTC9C, TTK, TTLL1, TTLL5, TTLL7, TTYH3, TUBA1A, TUBA1B, TUBA1C, TUBD1, TUBG1, TUBG2, TUFM, TULP4, TVP23C, TVP23C-CDRT4, TXLNA, TYRO3, U2AF1L4, U2AF2, UBB, UBC, UBE2C, UBE2D2, UBE2G1, UBE2I, UBE2L6, UBE2Z, UBLCP1, UBN2, UBR5, UBTF, UBXN1, UBXN2A, UCMA, UCP2, UFSP1, UGP2, UHRF2, UNC13A, UNC45A, UNKL, UQCC4, URM1, USB1, USE1, USF1, USP18, USP28, USP54, USP7, USP8, VANGL2, VASN, VASP, VCAN, VDAC2, VEGFA, VEPH1, VIL1, VMA22, VPS26B, VPS33B, VPS54, VPS72, VSIG10, VWA8, WBP11, WBP4, WDFY1, WDPCP, WDR19, WDR33, WDR36, WDR4, WDR5, WDR53, WDR54, WDR73, WEE1, WRAP73, WSB2, WSCD1, WWC1, XBP1, XTBD1, YAP1, YARS2, YBX2, YIF1A, YIPF2, YWHAZ, ZBED11, ZBTB1, ZBTB17, ZBTB18, ZBTB2, ZBTB25, ZBTB3, ZBTB37, ZBTB38, ZBTB39, ZBTB44, ZBTB46, ZBTB48, ZBTB7B, ZC3H18, ZC3H4, ZC3H7B, ZC3HAV1, ZC3HC1, ZCCHC17, ZDHHC13, ZDHHC14, ZDHHC22, ZDHHC5, ZFAT, ZFP1, ZFP62, ZFP64, ZFTA, ZFTRAF1, ZGPAT, ZHX2, ZIC2, ZIC5, ZMIZ1, ZMYND8, ZNF114, ZNF2, ZNF212, ZNF219, ZNF239, ZNF274, ZNF281, ZNF282, ZNF300, ZNF318, ZNF32, ZNF329, ZNF358, ZNF398, ZNF425, ZNF48, ZNF483, ZNF485, ZNF514, ZNF524, ZNF526, ZNF544, ZNF557, ZNF577, ZNF579, ZNF581, ZNF606, ZNF609, ZNF613, ZNF623, ZNF629, ZNF649, ZNF689, ZNF70, ZNF706, ZNF740, ZNF775, ZNF784, ZNF785, ZNF786, ZNF827, ZNF830, ZNG1F, ZNRF3, ZRANB1, ZSCAN18, ZSCAN2, ZSWIM1, ZSWIM3, ZSWIM4, ZSWIM7, ZW10, ZWILCH
Column: 13059_2024_3365_MOESM2_ESM.xlsx-0hrs_E-P-IN-Gene

Genes (1991): A2ML1, AACS, AADAT, AAMP, AARS1, ABAT, ABCA1, ABCA2, ABCA7, ABCC10, ABHD16B, ABHD2, ABHD8, ABL1, ABRAXAS2, ACACA, ACAD10, ACAD8, ACADVL, ACAP1, ACBD4, ACIN1, ACO1, ACOT1, ACOT2, ACOT4, ACOT7, ACOT8, ACOXL, ACSS3, ACTB, ACTG2, ACTN4, ACTR5, ACVR1B, ADAM15, ADAM22, ADAMTS12, ADAMTS16, ADAMTS8, ADAP1, ADAT1, ADAT3, ADCY1, ADCY5, ADCY6, ADCY7, ADCY9, ADH5, ADNP, ADORA2B, ADSS1, AFG2A, AGAP5, AHCYL1, AIG1, AJM1, AJUBA, AK4, AKAP11, AKAP5, AKAP7, AKAP8, AKAP8L, AKT1, AKT3, ALAS1, ALDH16A1, ALG3, ALMS1, ALS2, AMMECR1L, AMN1, ANAPC16, ANKFY1, ANKRD1, ANKRD10, ANKRD36, ANKRD39, ANKRD54, ANKRD9, ANO8, ANP32A, ANTXR1, ANXA1, ANXA3, AP1G1, AP1S1, AP2S1, APLP1, APLP2, AQR, ARAP3, ARB2A, ARF1, ARF3, ARF4, ARFRP1, ARHGAP18, ARHGAP22, ARHGAP33, ARHGAP35, ARHGAP39, ARHGAP42, ARHGAP9, ARHGEF10, ARHGEF40, ARID3B, ARL3, ARL4C, ARL8B, ARMC1, ARMH4, ARPC5L, ARSB, ASAP1, ASAP3, ASB6, ASB8, ASCC1, ASGR1, ASS1, ASXL1, ATAD1, ATAD2B, ATE1, ATOSA, ATOX1, ATP1A2, ATP2B1, ATP5F1D, ATP5MC1, ATP5PD, ATP6V0D1, ATP6V1B2, ATP6V1C1, ATP6V1F, ATP6V1G1, ATP8B2, ATRIP, ATXN1L, ATXN2L, ATXN7, ATXN7L3, AUNIP, AURKB, AXIN1, AXIN2, B3GALT1, B3GNT7, B3GNT9, B4GALNT3, B4GALT2, B4GALT4, BABAM1, BAD, BAG3, BAG5, BAIAP3, BBC3, BBS5, BBS9, BCAR1, BCAS4, BCL11A, BCL2L11, BCL2L2, BCL2L2-PABPN1, BCL9L, BCR, BDH1, BDNF, BID, BIK, BIN1, BLOC1S1, BLOC1S2, BLVRB, BMP7, BNIP3L, BPHL, BRAP, BRAT1, BRD4, BRD7, BRME1, BRMS1, BSCL2, BSDC1, BTAF1, BTBD2, BTG2, C13orf42, C14orf119, C14orf93, C18orf32, C19orf47, C19orf53, C19orf73, C1QTNF6, C1orf216, C1orf35, C20orf96, C22orf15, C22orf39, C2orf78, C2orf81, C3, C6orf132, C6orf89, C8orf82, CACNA2D2, CACNG6, CACNG7, CADPS, CALCOCO2, CALHM6, CALN1, CALU, CAMK2N2, CAMKK2, CAMSAP3, CANX, CARD10, CARD8, CARHSP1, CASP3, CASP9, CBR1, CBR4, CBX1, CBX3, CBX5, CBY3, CC2D1A, CC2D2A, CCDC106, CCDC112, CCDC127, CCDC136, CCDC14, CCDC24, CCDC28A, CCDC28B, CCDC32, CCDC40, CCDC51, CCDC74B, CCDC77, CCM2L, CCND2, CCNG2, CCNI, CCNJL, CCNL1, CCPG1, CCR10, CCT6B, CCT7, CCZ1, CD200, CD248, CD2BP2, CD63, CD9, CDA, CDC16, CDC34, CDC42BPA, CDC42EP1, CDC45, CDC50A, CDC50B, CDH1, CDH24, CDH3, CDK14, CDK2, CDK5RAP3, CDK9, CDKAL1, CDKN1C, CDKN3, CDR2L, CDS1, CEBPB, CEBPD, CEBPZ, CECR2, CELF1, CENPA, CENPK, CENPL, CENPM, CENPQ, CENPV, CEP135, CEP15, CEP170B, CERCAM, CFAP300, CFDP1, CGNL1, CGRRF1, CHAC1, CHAF1A, CHD4, CHD6, CHD8, CHEK1, CHLSN, CHPF, CHRM3, CHRNA9, CHST14, CHST6, CHST8, CIC, CILK1, CILP2, CIRBP, CKAP4, CKB, CKS1B, CLASP1, CLCN2, CLCN6, CLDN1, CLDN10, CLDN12, CLDN6, CLDN7, CLGN, CLIC4, CLIP1, CLK3, CLK4, CLN8, CLP1, CLPSL2, CLSTN1, CLUH, CNIH2, CNOT10, CNOT11, CNOT4, CNTNAP1, COA4, COA8, COBL, COG2, COIL, COL14A1, COL16A1, COL18A1, COL23A1, COL26A1, COL6A3, COMMD4, COMMD9, COMTD1, COPZ1, CORO1B, COX19, COX20, COX7A2, COX7C, COX8A, COXFA4, CPS1, CPT2, CRABP2, CRACD, CRADD, CRAT, CREB3, CRIPTO, CRY2, CRYM, CSAD, CSKMT, CSNK1E, CSTF3, CTBP2, CTCF, CTNNBIP1, CTNND1, CTSC, CTSK, CUEDC2, CWF19L1, CXCL1, CXCL12, CXCL3, CXCL5, CXCL6, CXCR2, CXXC5, CYB561D2, CYB5A, CYB5D1, CYB5R3, CYB5R5, CYCS, CYP2U1, CYTH2, CZIB, DAB2IP, DARS2, DAZAP1, DBF4, DBN1, DCLK1, DCTD, DCTN1, DCTN2, DCTN4, DCTPP1, DDA1, DDIT3, DDIT4, DDT, DDTL, DDX19A, DDX19B, DDX23, DDX54, DEAF1, DECR2, DEDD2, DELE1, DENND6A, DERL3, DGKH, DGKQ, DGUOK, DHDDS, DHRS3, DHX8, DIAPH3, DLG4, DLGAP1, DLGAP3, DMKN, DMXL1, DNAAF2, DNAAF4, DNAJA2, DNAJB12, DNAJB6, DNAJC12, DNAJC16, DNAJC25, DNAJC4, DNAJC5, DNAL1, DNMT3A, DNTTIP2, DOCK4, DOCK5, DOK3, DOLK, DOLPP1, DPCD, DPM1, DPM2, DPM3, DPPA2, DPPA4, DRC10, DRG1, DSE, DSTYK, DTNA, DTWD2, DUS1L, DUSP11, DUSP14, DUSP15, DUSP6, DVL2, DYM, E2F2, E2F3, E2F4, ECE2, ECI2, ECPAS, ECRG4, EDEM1, EDF1, EDN1, EDNRB, EEF1D, EEF1G, EEIG1, EFNA2, EFR3A, EFS, EGLN1, EI24, EIF2AK4, EIF3E, EIF3I, EIF3K, EIF3L, EIF4E, EIF4G1, EIF5A, ELAVL2, ELF2, ELK4, ELMO1, ELMO3, ELMOD3, ELOVL4, ELOVL7, EMILIN2, EML2, EMP3, EMX1, ENDOV, ENHO, ENSA, ENY2, EP300, EPB41L1, EPHA2, EPHB4, EPN1, EPS8L2, ERBB2, ERCC3, ERF, ERG28, ERGIC2, ERI3, ESPL1, ESPN, ESRRA, ETFA, ETFB, ETNK2, ETV1, ETV4, EXOC1, EXOC7, EXOC8, EXOSC2, EXOSC6, EXT1, EZR, F10, F11R, FABP6, FADS1, FADS2, FADS3, FAHD2B, FAM114A1, FAM124A, FAM131A, FAM133B, FAM168A, FAM171B, FAM174B, FAM174C, FAM193A, FAM193B, FAM50B, FAM53B, FAM76A, FANCE, FAR2, FARP2, FASN, FAT1, FBLIM1, FBRS, FBXL15, FBXL18, FBXL7, FBXO41, FBXO45, FBXO9, FBXW5, FCHSD1, FCSK, FEN1, FES, FEZ1, FGD4, FGF12, FGF2, FGF21, FGFBP3, FGFR2, FGFR3, FGFR4, FGFRL1, FHDC1, FHIP1A, FHOD1, FIGN, FIGNL1, FIS1, FIZ1, FKBP11, FKBP1B, FKBP2, FKBP9, FKRP, FLAD1, FLNB, FLNC, FLT1, FLT4, FLVCR1, FLVCR2, FNDC8, FOXD3, FOXH1, FOXI3, FOXJ1, FOXL2, FOXO1, FOXO3, FPGS, FREM2, FSAF1, FSCN1, FSD1, FUBP3, FURIN, FUT1, FUT2, FUT4, FXYD6, FZD7, G3BP1, GAB2, GABRA5, GABRB3, GABRP, GAL, GAL3ST1, GALNT12, GALNT4, GALNT7, GAMT, GAN, GAPDHS, GAPVD1, GARIN1B, GATAD2A, GATD1, GBA2, GCAT, GCLM, GDF11, GDF15, GDF3, GFUS, GIGYF1, GINM1, GINS2, GINS3, GJC3, GLB1L2, GLB1L3, GLDC, GLI1, GLI2, GLS, GMEB1, GMEB2, GMFB, GNA12, GNA14, GNAL, GNAZ, GNG10, GNG3, GNPAT, GNPTG, GOLGA1, GOLGA6C, GOLPH3L, GOLT1A, GORAB, GORASP2, GOSR1, GPATCH11, GPATCH2L, GPC6, GPHN, GPR137, GPR153, GPR176, GPR27, GPR87, GPRIN1, GPS2, GPX4, GRAMD1B, GRIN2D, GRIP1, GRK6, GRSF1, GSE1, GSK3A, GSTA4, GSTO1, GSTO2, GSTT1, GSTZ1, GTF2A1, GTPBP3, GUCA1A, GULP1, GYG1, H1-0, H3-3A, HAPSTR1, HAUS3, HAUS4, HAUS8, HAX1, HCFC1R1, HCN4, HCST, HDAC1, HDAC5, HDDC3, HEATR5B, HELZ2, HES1, HES3, HEXIM2, HID1, HIPK3, HIVEP1, HIVEP2, HK1, HLCS, HLTF, HMGA1, HMGN2, HMOX1, HNRNPA1, HNRNPA1L2, HNRNPA2B1, HNRNPAB, HNRNPC, HNRNPF, HNRNPH1, HNRNPU, HOMEZ, HPS1, HRC, HROB, HSD17B4, HSPA2, HSPA5, HSPB8, HTATIP2, HTR3A, HTR7, IBTK, ICMT, ID3, IDO1, IER2, IER5, IER5L, IFI30, IFI6, IFIT5, IFNLR1, IFRD1, IFT56, IGDCC3, IGF2BP1, IGFBP6, IGFLR1, IGLON5, IGSF21, IGSF8, IL17RA, IL20RB, IL32, IL34, IMP3, IMP4, INF2, INHBE, INO80D, INPP5A, INPP5F, INPP5J, INPPL1, IPO4, IPO5, IQCC, IQCE, IQGAP2, IRF1, IRF2, IRF7, IRS1, IRX2, ISL2, ISYNA1, ITGA1, ITGA2, ITGA4, ITGA5, ITGA7, ITLN2, ITSN2, IWS1, IZUMO1, JAK1, JAKMIP2, JAZF1, JMJD1C, JMJD4, JUND, KARS1, KAT8, KBTBD11, KBTBD4, KCND2, KCNF1, KCNG1, KCNK1, KCTD1, KCTD11, KCTD15, KCTD2, KDELR1, KDM4C, KDM5A, KHDC1, KIAA0040, KIAA1671, KIAA2013, KIF1A, KIF20B, KIF26A, KIF3B, KIF5A, KIFC2, KIRREL2, KLF16, KLF5, KLHDC10, KLHL20, KLHL5, KLKB1, KLLN, KMT2D, KMT2E, KPNB1, KREMEN2, KRR1, KRTCAP2, L1TD1, L3MBTL2, LAD1, LAMTOR1, LANCL1, LANCL2, LARP1, LARP1B, LAT, LCK, LDB2, LDLR, LETM1, LFNG, LIF, LIG3, LIME1, LIMK2, LIN37, LIN7A, LIPA, LMBR1L, LMNB1, LMO3, LMO7, LMTK3, LOC728743, LPIN2, LRFN4, LRIG1, LRP10, LRP8, LRR1, LRRC14, LRRC2, LRRC8A, LRRC8B, LRTOMT, LSM4, LSM6, LTBP1, LTBP4, LTBR, LTV1, LY6E, LYNX1, LYSMD1, LZTS1, LZTS2, MAB21L4, MAFK, MAGOH, MALT1, MAML1, MAML3, MAN2A2, MAN2C1, MAP10, MAP2, MAP2K6, MAP3K12, MAP3K2, MAP4K1, MAPK8IP1, MARCHF5, MARCKS, MARCKSL1, MARK2, MARVELD3, MATCAP1, MAU2, MBOAT1, MBP, MCAM, MCAT, MCL1, MCM10, MCM5, MCOLN1, MDP1, MED12L, MED18, MED19, MED23, MEF2B, MEF2D, MEGF8, MELK, MEPCE, METAP1, METTL17, METTL3, MFAP5, MFN2, MGA, MGAT1, MGAT2, MGAT4B, MICAL3, MIDN, MIEN1, MIER2, MIF, MIIP, MKNK2, MKRN1, MLLT10, MMP11, MMP14, MMP15, MMP16, MMP17, MMP25, MNAT1, MOCS3, MORC2, MPND, MPV17L2, MPZL1, MRAP2, MRAS, MRC2, MRI1, MRPL19, MRPL23, MRPL28, MRPL34, MRPL37, MRPL40, MRPL42, MRPL43, MRPL48, MRPL52, MRPL55, MRPS10, MRPS18A, MRPS31, MRPS5, MRS2, MSI2, MSL2, MTCH2, MTFP1, MTFR1, MTFR1L, MTHFD1, MTHFR, MTMR12, MXI1, MYADM, MYCN, MYH14, MYLK, MYO1E, MYO9B, MYOZ1, MYOZ3, MYSM1, MZT2B, N4BP2L2, NAA15, NAA38, NAA40, NAB1, NAB2, NACC1, NAGLU, NAPB, NARS2, NAT9, NAV1, NAV2, NBEA, NCAPD3, NCOA1, NCOA2, NDRG2, NDST1, NDUFA13, NDUFAF7, NDUFC1, NDUFS3, NDUFS5, NDUFS7, NDUFV3, NEIL1, NEURL4, NFAT5, NFATC2IP, NFE2L1, NFKB2, NFKBID, NFRKB, NGLY1, NHERF1, NHP2, NHSL1, NHSL3, NKAIN1, NLE1, NLGN4X, NLN, NLRP12, NMB, NME4, NMNAT1, NOA1, NOL11, NOL3, NOL9, NOTCH1, NPEPPS, NPIPB5, NPPB, NPPC, NPR1, NPR2, NPRL2, NQO2, NR2C2AP, NR2F6, NR3C1, NR5A2, NRF1, NRIP3, NRP2, NRROS, NRSN2, NSD1, NSMCE4A, NT5C3A, NTMT1, NTS, NUAK1, NUAK2, NUCKS1, NUDCD1, NUDT22, NUDT4, NUMA1, NUP188, NUP205, NUPR1, NYAP1, OAZ2, OBSL1, OCEL1, ODF2L, OLFM1, ONECUT1, OPTN, ORMDL2, OSBPL3, OSBPL7, OSBPL9, OTUB1, OTUD1, OXA1L, OXSM, P2RX4, PAAF1, PABIR1, PABPN1, PACSIN2, PAFAH1B3, PALLD, PAM, PAN3, PANK1, PANK4, PAPLN, PAPSS2, PAQR7, PARP16, PATZ1, PAXX, PBXIP1, PCBP2, PCCA, PCCB, PCDH1, PCDHGC3, PCOLCE2, PDE4C, PDE6D, PDE7A, PDGFB, PDIA4, PDLIM1, PDLIM7, PDS5B, PDZD8, PEBP1, PEDS1, PEG10, PELO, PEX1, PEX11G, PEX16, PEX26, PFAS, PFKFB4, PFKM, PGAP3, PGAP6, PGGT1B, PGM1, PGPEP1, PHACTR1, PHACTR2, PHAF1, PHC1, PHC2, PHF14, PHF19, PHF21B, PHF3, PHF5A, PHKG2, PHLDA1, PHLPP2, PHPT1, PHYH, PHYHD1, PHYKPL, PIF1, PIGB, PIGL, PIGP, PIH1D1, PIK3CD, PIK3R1, PIK3R2, PIK3R3, PIM1, PINK1, PIP5KL1, PKMYT1, PKNOX1, PKP4, PLA2G3, PLA2G7, PLAU, PLCB3, PLCD3, PLD3, PLEKHB1, PLEKHG4, PLEKHG4B, PLEKHG5, PLEKHG6, PLEKHH3, PLEKHM2, PLEKHO2, PLK3, PLK4, PLOD1, PLSCR1, PLXNB1, PMEL, PMM2, PNKD, PNMA2, PNMT, PNPLA6, POC1A, POC1B, PODXL, POLDIP3, POLE2, POLE4, POLL, POLR2B, POLR2E, POLR2K, POLR3B, POMC, POMGNT1, POMT1, POMT2, POP7, PPARD, PPFIA3, PPIL1, PPIL4, PPM1B, PPM1F, PPM1L, PPM1N, PPP1CA, PPP1R12C, PPP1R14B, PPP1R16A, PPP1R16B, PPP1R35, PPP1R3C, PPP1R9A, PPP2R3A, PPP6R1, PPWD1, PRADC1, PRC1, PRDM10, PRDX5, PREX1, PRICKLE1, PRKACB, PRKAG1, PRKAR1B, PRKCG, PRKD3, PRMT3, PRMT5, PROK2, PRP4K, PRPF18, PRR13, PRR14, PRR7, PRRC2B, PRSS8, PRX, PRXL2A, PRXL2B, PSD, PSENEN, PSMB5, PSMB7, PSMC3, PSMD14, PSMD2, PSMD5, PSMD6, PSMD9, PTEN, PTER, PTGR1, PTMA, PTP4A3, PTPDC1, PTPN18, PTPN9, PTPRCAP, PTPRN2, PTRH1, PUM1, PWP1, PWWP2A, PXDN, PXN, PYCR3, PYGM, PYGO2, QPCT, QRFP, QRSL1, R3HDM2, RAB11FIP3, RAB11FIP5, RAB12, RAB17, RAB1B, RAB2B, RAB36, RAB37, RAB38, RAB42, RAB5B, RAB6A, RABEP2, RABGAP1L, RABL6, RAD50, RAD51D, RAD54L, RALB, RAN, RANBP17, RANGAP1, RAP1GAP2, RAP2A, RAP2B, RAPGEF1, RAPGEF2, RAPGEF5, RARG, RARRES2, RASA2, RASA3, RASGEF1A, RASGRF2, RASGRP2, RASIP1, RBCK1, RBM19, RBM22, RBM23, RBM28, RBM48, RBMS1, RBPJ, RBPMS2, RBX1, RC3H1, RCAN3, RCC2, RCCD1, RCE1, RCN2, RCOR1, RCOR2, RDH5, RECQL4, REEP3, REM2, REPIN1, RESF1, REST, RET, RETSAT, REXO1, REXO2, RFC3, RFC5, RFFL, RFXANK, RGL4, RGS12, RGS2, RHBDD1, RHEBL1, RHOBTB2, RHOF, RHOH, RIMKLB, RIN1, RIPK1, RMND1, RMND5B, RND1, RNF14, RNF144B, RNF145, RNF168, RNF175, RNF185, RNF19A, RNF215, RNF220, RNF26, RNF38, RNF40, RNF44, ROR1, RORA, RP9, RPAP1, RPL10A, RPL11, RPL17, RPL17-C18orf32, RPL22, RPL35, RPL36AL, RPLP0, RPN1, RPP25L, RPS15, RPS26, RPS29, RPS6KA1, RPS6KB1, RPS6KB2, RPS8, RPTOR, RPUSD2, RREB1, RRP15, RRP7A, RSL24D1, RSPH3, RTEL1, RTKN, RTN2, RTN3, RTN4IP1, RTN4RL2, RUFY1, RUFY3, RWDD1, S100A11, S100PBP, SACK1F, SACM1L, SAE1, SALL1, SALL2, SAMD15, SAMD4A, SAR1B, SARNP, SATB1, SCAND1, SCAPER, SCD, SCGB3A2, SCHIP1, SCNM1, SCNN1A, SCOC, SCYL1, SDCBP2, SDE2, SDHA, SEC11C, SEC14L2, SEC14L4, SEC24A, SEC24D, SEL1L, SEL1L3, SEMA3F, SEMA4C, SEMA4F, SEMA6B, SEMA6C, SENP1, SEPHS1, SEPTIN3, SERHL2, SERPINB1, SERPINB6, SERPINB9, SERPINE1, SERPING1, SERPINH1, SERTAD1, SERTAD3, SETD1B, SETD4, SF1, SFRP1, SFRP2, SFT2D3, SFXN2, SFXN5, SGCE, SGSM1, SGSM2, SGTB, SH2B1, SH2D3A, SH2D3C, SH3BP2, SH3D19, SH3GL1, SHC1, SHC2, SHISA5, SHISAL2B, SHKBP1, SIN3A, SIPA1L1, SIPA1L2, SIRT1, SIVA1, SIX4, SKAP2, SKIDA1, SLAIN1, SLC12A9, SLC16A12, SLC16A5, SLC18A2, SLC1A3, SLC1A5, SLC22A17, SLC22A23, SLC25A15, SLC25A18, SLC25A40, SLC2A1, SLC2A11, SLC2A4RG, SLC33A2, SLC35F1, SLC35F6, SLC37A1, SLC38A10, SLC38A12, SLC38A9, SLC41A1, SLC43A1, SLC43A3, SLC45A3, SLC45A4, SLC4A3, SLC4A5, SLC4A7, SLC61A1, SLC67A1, SLC6A6, SLC6A9, SLC7A5, SLC7A7, SLC8B1, SLC9A5, SLFN5, SLMAP, SMAD3, SMARCA4, SMARCB1, SMC5, SMG6, SMIM12, SMIM20, SMIM29, SMIM3, SMPD4, SMS, SMTN, SMUG1, SMYD2, SMYD5, SNAP47, SNAPC5, SNF8, SNRNP40, SNTG2, SNUPN, SNX11, SNX21, SNX33, SOCS2, SORBS1, SOX11, SOX12, SOX13, SP3, SPARC, SPC24, SPECC1, SPEN, SPIN1, SPINDOC, SPNS1, SPP1, SPR, SPRED1, SPRTN, SPRY1, SPRY2, SPRY4, SPRYD3, SPRYD7, SPTBN1, SPTSSB, SQSTM1, SRC, SRCAP, SRD5A3, SREK1, SREK1IP1, SRPK2, SRR, SRRT, SRSF10, SSBP4, ST14, ST3GAL2, ST6GALNAC4, STAMBP, STAP2, STAT6, STC1, STIP1, STK11, STK11IP, STK17B, STK32C, STMN1, STMN3, STOM, STON1, STON2, STRA6, STRN4, STT3A, STX10, STX2, STX6, STX8, SULT1A1, SUOX, SWAP70, SYCE1L, TAC3, TADA2A, TAF12, TALDO1, TANK, TARBP2, TARS2, TBC1D10A, TBC1D10B, TBC1D16, TBC1D19, TBC1D20, TBC1D22B, TBC1D9B, TBKBP1, TCF7L1, TCF7L2, TCP11L2, TDRD3, TEAD3, TEAD4, TEF, TENM3, TERF1, TERF2IP, TET3, TFAP4, TFCP2L1, TFRC, TGIF1, TGOLN2, THOC6, THOC7, THY1, THYN1, TIGD5, TIMM10, TJAP1, TLE3, TLN1, TM9SF1, TM9SF4, TMA7, TMBIM1, TMCC2, TMCO4, TMED8, TMEM115, TMEM120B, TMEM132B, TMEM134, TMEM143, TMEM147, TMEM160, TMEM161A, TMEM167A, TMEM168, TMEM170A, TMEM18, TMEM186, TMEM198, TMEM208, TMEM209, TMEM222, TMEM231, TMEM234, TMEM250, TMEM253, TMEM258, TMEM53, TMEM80, TMEM8B, TMEM92, TMPRSS3, TMTC1, TMUB2, TMX2, TNFRSF12A, TNFRSF1A, TNFRSF25, TNFRSF6B, TNFSF11, TNIP2, TNNC2, TNNI3, TNNT1, TNNT2, TNRC18, TNRC6C, TOB2, TOM1, TOR2A, TOX4, TP53I11, TP53I3, TPBG, TPCN1, TPD52L1, TPD52L2, TPGS1, TPM2, TPRKB, TRAF1, TRAF2, TRAM1, TRIB3, TRIM13, TRIM16, TRIM2, TRIM23, TRIM36, TRIM38, TRIM4, TRIM41, TRIM46, TRIM52, TRIM71, TRIM8, TRIP10, TRIP6, TRMT1, TRMT112, TRMT61A, TROAP, TRPM3, TRPM4, TRPT1, TSC22D4, TSHZ3, TSN, TSNARE1, TSNAX, TSPAN14, TSPAN18, TSPAN3, TSPO, TSPYL1, TSPYL4, TSR1, TSR3, TSSK3, TSSK6, TSTD1, TTBK2, TTC1, TTC19, TTC3, TTC9, TTC9C, TTK, TTLL1, TTLL5, TTLL7, TTYH3, TUBA1A, TUBA1B, TUBA1C, TUBB6, TUBD1, TUBG2, TUFM, TULP1, TULP3, TULP4, TXLNA, TYRO3, U2AF1L4, U2AF2, UBE2D2, UBE2G1, UBE2L6, UBE2Z, UBLCP1, UBN2, UBTF, UBXN1, UBXN2A, UCK1, UCMA, UCP2, UFSP1, UGP2, UIMC1, UNC13A, UNC45A, UNKL, UQCC4, URM1, USB1, USE1, USF1, USHBP1, USP18, USP28, USP43, USP54, USP7, USP8, VANGL2, VASH2, VASP, VCAN, VDAC2, VEGFA, VEGFB, VEPH1, VGF, VMA22, VOPP1, VPS26B, VPS33B, VPS54, VSIG10, VWA8, WDPCP, WDR19, WDR33, WDR36, WDR5, WDR53, WDR54, WDR73, WEE1, WLS, WRAP73, WRNIP1, WSB2, WWC2, XKR9, XRCC4, XTBD1, YAP1, YARS1, YBX2, YIF1A, YIPF2, YJEFN3, YWHAZ, YY2, ZBTB1, ZBTB17, ZBTB18, ZBTB2, ZBTB25, ZBTB3, ZBTB32, ZBTB38, ZBTB39, ZBTB44, ZBTB46, ZBTB7B, ZC3H18, ZC3H4, ZC3HC1, ZCCHC17, ZDHHC5, ZFAND2A, ZFAT, ZFP1, ZFP62, ZFP64, ZFP90, ZFTA, ZFTRAF1, ZGPAT, ZHX2, ZIC2, ZIC5, ZMIZ1, ZMYND8, ZNF114, ZNF2, ZNF212, ZNF213, ZNF219, ZNF239, ZNF274, ZNF277, ZNF281, ZNF282, ZNF318, ZNF319, ZNF32, ZNF329, ZNF346, ZNF358, ZNF398, ZNF425, ZNF48, ZNF483, ZNF485, ZNF492, ZNF514, ZNF524, ZNF526, ZNF532, ZNF544, ZNF557, ZNF577, ZNF579, ZNF581, ZNF606, ZNF613, ZNF623, ZNF629, ZNF649, ZNF689, ZNF697, ZNF70, ZNF717, ZNF740, ZNF775, ZNF783, ZNF784, ZNF785, ZNF786, ZNF827, ZNF830, ZNG1F, ZNRF3, ZRANB1, ZSCAN18, ZSCAN2, ZSWIM1, ZSWIM3, ZSWIM4, ZSWIM7, ZW10
Column: 13059_2024_3365_MOESM2_ESM.xlsx-3hrs_E-P-IN-Gene

Paper: PMC11323586 (part 1 of 5)
